Source: Rummagene, which extracts columns of genes from supplementary tables. Genes are given as human symbols even where the study used another organism, and not in the table's order.

Genes (23): ERBB4, MCL1, MYCT1, ETS1, BCR, MTUS1, GOLM2, RAB11A, BTG3, FOXO1, BAK1, BRMS1L, CBL, FYN, RAB39B, BCL3, BCL7A, ERBB3, IKZF4, RAB21, RAB35, BRCA1, MLF2
Column: ol-12-06-4937.nxml--A_Oncogenes_targeted_by_microRNAs_in_K562-derived_MVs
Caption: family. In addition, 24 microRNAs targeted 22 housekeeping genes in the p53 signaling pathway (**Table IV**)  Housekeeping genes in the p53 signaling pathway that are targeted by microRNAs in K562-derived microvesiclesBAI1BAK1BIDBRCA1CASP2CCNG2CCNHCHEK2CYR61IGF1FASMSH2NF1PHBRAI14SESN2SNCAMCL1TSHRPIGS

Genes (22): TET3, RAB5A, RASD1, NF1, RHOU, RAB8B, RBBP4, RHOC, RRAS2, RAP2C, RASSF2, SKI, TUSC2, PTEN, STMN1, RAB4B, RAN, RGS4, RAP1A, PHF6, TP53INP1, RASL11B
Column: ol-12-06-4937.nxml--Unnamed_2

Genes (20): SESN2, MCL1, BID, CCN1, BRCA1, CHEK2, CCNH, CCNG2, NF1, RAI14, TSHR, ADGRB1, CASP2, IGF1, MSH2, PIGS, SNCA, PHB1, FAS, BAK1
Column: ol-12-06-4937.nxml--Genes

Paper: PMC5228523
